Paper: PMC12706751
Source: Rummagene, which extracts columns of genes from supplementary tables. Genes are given as human symbols even where the study used another organism, and not in the table's order.

Column: v1.xml-Table_1-GEF_GAP
Genes (16): TRIO, ARHGEF2, ARHGAP18, FGD1, ARHGEF12, ECT2, ABR, ARHGEF7, TIAM1, PREX1, DOCK4, OPHN1, DOCK2, DOCK1, ARHGAP15, PREX2
